Source: Rummagene, which extracts columns of genes from supplementary tables. Genes are given as human symbols even where the study used another organism, and not in the table's order.

Genes (5): MCUB MICU2 MICU1 MCUR1 MCU
Column: DataSheet1.docx-0-Gene_name
Caption: Click here for additional data file

Paper: PMC9944404
